Source: Rummagene, which extracts columns of genes from supplementary tables. Genes are given as human symbols even where the study used another organism, and not in the table's order.

Genes (1410): CDC25A THBS1 ZC2HC1C ZNF692 CNOT8 TMOD3 BIN1 MRPL52 ARHGEF18 MIEF1 TRAPPC6B COA7 PGAP1 EFCAB11 SERINC5 KLHL36 BLOC1S1 GPD2 DNAJC5 HIF1AN WDR59 PTCD2 SKA2 SLC7A1 ATM H2BC9 NCOA2 MEP1A BIRC2 IGSF9 TMEM138 TAF5 OSGEPL1 MCRIP2 ATRAID NR2C2 LZIC MSANTD4 SMAD6 NDUFA3 ZHX3 ECE1 TMEM147 GALNT16 CCNJ TNFRSF10D DDC ADGRG5 SYNGR2 YWHAZ RSL24D1 NAALADL2 SNAP23 MRPL4 SLC12A3 AVL9 ATP5F1D STEAP1B TRIM14 IARS1 IKZF4 H2AC6 AGT VIL1 DHX35 IPO4 UNC13B UTP18 PRPF38A XPR1 KIAA1217 DOLK IPO9 GLT8D1 FAM168A TMEM150C PKP4 MLF2 LMBR1 PELI2 ARPC5 NCR3LG1 AK2 SOAT2 ATP5F1A POLR3F NLRP2 PSTK ZNF587 RSAD1 AGO1 TTC38 WDFY1 PRKD3 DTX3L CHCHD10 NAALAD2 DOP1A MDN1 TCP11L1 NRBP1 PCSK6 H1-5 SERPINC1 CNPY4 CLPTM1L PRR12 SLC35B4 TRIM44 PRPSAP1 OCRL MRPL35 ST3GAL6 DIPK1B CNIH2 TIMP2 CHCHD3 ZNF81 AFF4 ANKS6 METTL23 LHX6 YY1AP1 SYTL5 ASGR2 ANXA9 H3C8 H4C4 EDN1 BTBD18 SRCAP ALG1 SMPX ACAT1 DHPS MMP1 PSMD7 CACHD1 EVL TSPAN3 MTDH ZCCHC3 MRPS26 THEM4 H2BC17 EXTL2 RAMP2 FUNDC2 E2F5 SLC25A44 DMTN TMEM37 PKDCC KCNAB1 UQCRH NEK9 CENPP ZNF608 PLA2G15 ETFB GIPC1 NID1 PEPD VAPA BRCA1 ZNF234 PTTG1IP TAF7 NDUFS3 DNAJC7 ZFP1 FKBP10 TSPYL1 TMEM256 SLC27A2 ENPP1 RAB6A TLK1 ZDHHC13 SNX18 BCR LTAP1 TFF3 SH3PXD2A GMPS MRPL24 PPIF EIF2AK2 SCML2 CFTR ENDOD1 NEO1 MBOAT7 ABCC4 TMX2 COX5B ARL16 GYG2 DIDO1 PRDM1 IHH S100A4 GOLGA8A SMYD4 VMA22 RABEPK SAAL1 ATG7 TRAP1 COQ2 ARIH2 RFX7 HPS3 MPP2 ADAM22 C1QBP IRAK1BP1 BTAF1 PPP2R5E GATD1 ARL5B SH3BGRL AKAP1 LRRC61 ANKRD10 CORO2A OAF ASIC1 STIM1 ZNF576 ELOVL5 UBAC1 PRMT3 FUCA2 MYCBP2 ZCCHC14 LCT AMFR DPP4 SNRNP40 MANEA FNTA HMGA2 RAB8B ACIN1 ANKRD52 CDC23 ZNF236 EDEM1 B4GALT1 CCN2 SYNJ2 ERBB2 NNAT TOMM40L SIPA1L3 H2AC17 TMEM45B MRPS9 KRT8 MTHFD1L RAP1GAP2 LARS2 H3C13 TSPAN31 CPOX ANKRD28 NHEJ1 MRPL21 GEMIN4 HIF3A GPATCH4 CNNM2 CHI3L1 DERL3 TRMT61A DGLUCY SRRM2 KDM4D LIN9 VEPH1 SWAP70 H2BC5 METTL16 ADGRV1 SLC16A10 LARP1B ARSG TMEM168 LRRC14 GAMT ZNF281 AGMAT CYFIP1 PIK3R3 NKD1 PLEKHA5 LAGE3 GOLGA2 LARGE2 CCDC137 B4GALT6 CCDC138 RAVER2 CTTNBP2 G6PD PRSS35 UNC13C RAC1 DEPDC1B CYP2U1 GMDS AHCY TMEM14C NDUFA13 GTF3A CHD4 GNG2 G0S2 DOC2A CCDC91 GPLD1 PFDN1 XIAP WDR3 FILIP1L TSPAN6 ZSWIM9 MIEN1 USO1 BZW1 ASTE1 SCN8A OXA1L SCYL3 KDM3A HSPG2 ACSL5 NMD3 FGFBP3 MTHFSD PEAK1 CD46 CAMKK1 GNPAT PPEF1 ENDOG ATP1B3 PCGF5 AZIN1 IPO11 HASPIN SOS2 ZNF814 GNS GTF2H1 H2BC12 DHFR2 NCOA1 HIPK2 PHB2 FUT4 GTF3C4 PTPN14 MCFD2 RNF169 NR1H3 THRB EPHB2 BCL2L14 MRPS15 WASHC3 RNF213 H2AC8 CEACAM6 PPA2 CDCA7 NRP2 UPB1 SLC18A2 PNPT1 RIMKLA COMMD6 CTSV B4GALT5 STEAP2 NDUFAF6 SLC12A8 H3C4 FAM222A TMEM41A ZNF280C SEMA6A TSPAN8 PDHA1 SDC1 ITPKA CTDNEP1 CYC1 TLCD1 DCTPP1 RCL1 TMEM109 ASF1B NEMF PTDSS1 PODXL2 PLOD3 PDZRN3 H2AC11 ATP5MK PLBD1 MAK NOL4L H2AC13 PPM1F HDDC2 CDIP1 FARSB SULT1C2 COL11A2 MAPK12 STAG1 SUCLG1 ZNF605 ALG8 CKB LRP4 OXSM TEDC2 ACTR3B DNAJC11 SEMA3A PAIP2B TMEM39B ARV1 SLK EML1 FLAD1 NFKBIZ KCNK10 TNS3 PDZK1 RASL11A IDI1 H1-3 INHBE SPHK2 STXBP4 ADAM19 CANT1 ECSIT NRF1 LMX1B LRIG1 HMG20A SPTLC2 SLC4A7 CTSO SLC71A2 YIPF4 MKNK1 AEN WIZ SUSD4 EPHA4 FGG DCBLD2 MEOX1 SDHD ZNF493 ATP5PO SUCO LPCAT3 MRM3 TJP1 CHGB NDUFA6 RALGPS1 SEPTIN7 SFXN4 GNPDA1 ZBTB5 ANKRD40 SCMH1 UBE3D NAA16 H4C12 TUSC2 EZR RPS28 TMA7 TLK2 MANSC1 ZNF609 SHLD1 RABL6 LCOR NUDCD3 H3C7 ST3GAL1 SDHA ATP5PB PNPO AUNIP SGSM1 ZC3HAV1L TES FER ERICH2 UQCC4 SOCS3 GAL3ST1 ZNF544 RNASE1 POP5 RAB11FIP2 BFSP1 MRRF TOMM70 SRPRA SLC26A1 ZNF689 CEMP1 LYPD6B UBAC2 CDV3 VPS26A PPIL4 ZFP3 GCNT1 TMEM38B FUS SHISA6 MRPL12 USP49 ADNP ABLIM1 CDC50B NR5A2 NPLOC4 BCDIN3D LRP1 MAP7D2 ATP5F1B FAM234B GK MALSU1 RTN4IP1 GRB14 TTR H2BC14 DKK1 ST3GAL2 ASPA GEMIN8 BCL9 ARPC3 RRM1 PRKAB2 FASTKD1 FRMD4A METAP1D MIPEP H2AC12 MAMDC4 GPX8 TBKBP1 STAT5B AFF1 EPHA6 PHF23 AMER1 SAMD5 SEC62 VWCE BDNF MOB3B CNOT4 YWHAH MAPDA ATG13 SI ZDHHC23 ZNF565 XPO4 OTUD4 IL6ST CAPZA2 POLR3G NCAM1 ARLN NABP2 CBS MGAT4B HMGA1 ANK3 RPP25 HSPA12A FKBP3 DLL4 CCKAR BKGD QSER1 ADA KLHL15 MRPS25 CLN5 CDK8 SHPRH HSPA14 ARHGAP22 MAP2K7 ECE2 LMNB1 COX7C GAS2L3 CNTNAP2 PPRC1 PIP4K2A NPEPPS SMYD5 LETM1 CHSY1 ZFTA FANCG DEPDC4 NOP2 UQCRB PCNA NDUFA12 ZCCHC2 AADAT HAUS1 H2AC4 SPTSSB SPTAN1 ANAPC11 EID1 POGLUT2 PPP6R1 DNMT3B CEP43 SCFD1 RERE RGS2 ZDHHC2 MARCHF8 MFN1 CACUL1 MRPS5 DEPDC7 SLC25A26 MFN2 BSN URI1 HERPUD1 WLS XPO7 TMEM126A QRSL1 ARHGAP26 GPR176 SPEN RAP2C CCDC88A MMACHC HACL2 MBD2 MCM9 CCDC141 ENTR1 CUBN CDKN3 WDR11 ITPR2 PLAC1 COXFA4 COL26A1 KLHL13 GEMIN5 CDC14B SRRD ZNF778 COMMD3 COX4I1 HYAL1 COX6B1 IDH3A SNX6 KMT5A ZNF808 PEX14 BCL6 DISP2 TMEM60 DCAKD ZNF501 SLC38A4 IPO5 NDUFB5 RPL7L1 TENT2 ZFP69B NCAPH PAPLN FBL DUSP6 SREBF1 MIDN ARMH3 TMTC4 SCFD2 MUL1 MAN1A1 STX10 NME4 SIAE CHD3 MYO9A H4C1 RPF2 BLTP3B ZFYVE9 SLC35D1 C8orf33 SLC35F5 SMG7 LGALS2 UBE2A GNPTAB PTK2B MARS2 TXNRD1 RNASEH2C CCDC106 AKR1E2 HSPA4L MED9 GTF3C6 E2F7 HIP1 CLUH PRELID1 EYA3 NCOA5 KIF26B TATDN2 VCAN MAP2K4 SKA3 GPAM ZNF57 PAXX NDUFA9 SSBP4 COX10 PACSIN2 POLR2A SCGN UQCRC1 FAM171B EPHA1 ST6GALNAC1 CAP1 AKIRIN1 AFG2B CHKA NUDCD1 DNAJC19 ILRUN ARHGAP21 THSD7B AQR HYAL2 NR6A1 NOL11 TCEAL8 LRIG3 TEF RDH11 TPK1 FREM2 ATR ZNF687 YOD1 NT5DC1 CWC27 NDUFAF4 WEE2 NUP37 VPS26B UQCR11 DICER1 CERS6 MPZL1 SLC18B1 NEU1 SLC39A5 HOOK3 SCNN1A XXYLT1 FAM162A CXXC1 KLHL3 EIF4A2 ZNF513 CCDC90B MRPS27 MLST8 NFYC ZMYM2 ST6GALNAC6 MED26 TXNDC12 U2SURP UBN2 ADGRG7 FGB SERPINA10 MYH3 PSMD10 ACBD5 L3MBTL3 NAA25 DLL1 TMPRSS4 PIGU B3GNT7 EED HSDL1 ZDHHC9 SYNJ2BP NUDT16L1 DIMT1 KRTCAP3 TARBP1 GOLIM4 TMEM47 ANAPC16 TRMU KMT2A SUMO3 GRIP2 CEP192 DNA2 AK4 GCNA PGAP2 SCPEP1 DGAT2 ARL2 RALY LAMA1 SEC14L1 KLC2 ACACB SHLD2 TPI1 CYP4X1 SUPV3L1 KRT4 ALMS1 MRGBP RFXAP TYW1 BBS2 POLD3 ABITRAM H2AC16 ARF4 ANKRD40CL MRPL11 CDH17 TMEM179B DDN FBXL19 DHX9 NALF2 SLC7A2 ARG2 SLC25A12 NOP56 ASCC3 BDH1 CD44 PIGO UBXN6 TNFRSF19 UQCR10 MTMR10 ATP6V1H QTRT1 ATP11C GOLT1B HAUS8 CTNNA1 ACTN4 TFB2M PDZD8 MPC1 AMACR CAPN2 H2BC13 APOA2 ARAP1 EFNA4 GJC1 GNB1L TRIM4 VPS29 CNTN4 SPTLC3 FRMD6 SERHL2 ACP3 PAGE4 BTRC RPUSD4 KIAA0513 CST3 PTPN2 SPECC1L PRADC1 PA2G4 ASB13 MICU1 CDKL1 OTULINL LRCH3 GALNT3 TIMM50 FDX1 SLC28A3 SLC5A6 FAM151B CASP6 MECOM SYNE3 TRIM71 PHF3 TRIM38 ENTREP3 NCOA4 COX5A ZNF18 AFP CDK2 EARS2 TMEM107 COLGALT1 PARPBP FERMT1 ELF4 HABP2 RPGRIP1L SLAIN1 TOMM5 CLDN20 USP28 PRKCD SFSWAP NME9 ATP6V1B1 AP4E1 NUP210 SYNGAP1 NFS1 ATP7B OSBPL1A MRPS30 CHMP5 DDX31 IGDCC3 CAPN12 PRMT6 MAP3K1 SLC7A9 IGF2BP1 POU4F1 HAUS7 CAMTA1 SCART1 TRIO COG2 PCLO DENND1C PRMT5 MTRFR FBXW7 MRLN ZBTB16 ERCC6 EXTL3 ASCL2 ZNF740 TNRC6A DENND11 SOX12 SARAF R3HDM1 F3 TBC1D32 SETD6 TCFL5 CARMIL1 TONSL FAM169A LSM14B BEND3 DAAM2 NQO1 FAM184A TPD52L2 SETDB2 AKR1B1 NBEA CCAR1 AIFM1 POU2F1 CAB39 FGA SNX8 RAB21 NSMCE4A PPARGC1B SMC1B RUBCNL APOB TIMCC ZNF451 AP1M1 CAMKV TDO2 ACO2 POLD1 CACNA1E C1orf174 SOD2 PLXND1 AIG1 DCAF10 KBTBD8 VRK3 ANXA7 UQCRHL AGPAT5 PECR PUS10 KCNRG MICA MCTS2 LIMD1 MCMDC2 JAKMIP2 KRI1 SLC44A3 ZDHHC14 GABRA3 OLFML1 CDX2 COL2A1 DCLRE1B CEACAM5 JCAD PPARA NDUFAF2 DET1 TLE1 TOMM6 TMF1 USF2 PRUNE2 DMAP1 C4BPB FOXA1 ZSCAN30 PROSER2 MTARC1 PTCH2 STK40 SCEL TMEM123 ERCC8 SNAPIN CISD1 LMF1 ID1 MYL3 BCOR TNFRSF10B H1-4 ALKBH8 SLC35D2 COPS7B UTP20 TADA2A CLEC16A H4C8 LRRC8D RPA2 PDE3B NEURL4 UXS1 PLAGL2 SAMM50 H3C12 HIC2 BAIAP2L1 CERS1 CNOT6 PHF6 ESRRA KLRG1 MRPS31 PTBP2 RHOC ANXA3 UQCC1 SVEP1 TIMM8A ADCK1 BMI1 WDR18 SMAGP RHOBTB1 CLN6 TDP1 GCNT2 LOX MOCOS ASXL2 NLRP12 FBF1 E2F2 CDON RPAP2 POLR3E MYCN ZNF169 WSB2 NHERF1 SH2D4A SPOP ASRGL1 SGTA TFAP4 DKC1 REEP6 ZRANB3 ANKMY2 TOMM22 ZNF557 ATP5ME CHRAC1 CAB39L SAR1B PRTG DPYSL5 FBXO4 CMYA5 KAT8 HCCS ZNF652 ACOT12 MBD6 POLR1B H2AC14 SLC44A2 FUT8 EXO1 EIF4E2 THAP4 FH ERCC6L2 H3C1 ISX LIN28B ALDH2 INTS14 STEAP1 HOMER1 APBB2 DDX19B NID2 G6PC3 PDXP ABI2 TANGO6 CHM TPD52L1 CCDC34 PIK3R2 MYCL TJP3 FIGNL2 MSL2 SCARB2 RAPGEFL1 NAV2 SPATS2 PIP4K2B ZNF8 LMTK1 MDM4 VCF2 RBKS RBBP8NL ZNF510 PECAM1 CLK2 INTS8 DPPA3 SLC20A1 TRPM6 ATP1B1 TERT ALG3 H4C16 NECTIN1 H2AC15 MDH2 RBPMS CARNMT1 STIMATE CTHRC1 POGLUT1 ADIPOR1 DZIP1 COX7B TBC1D7 ACOX2 HEATR1 LY6E MAP3K12 TMBIM4 ALDH18A1 SLC4A8 FASTKD4 SCLT1 RELL1 CCNI TIMM44 ITPRIPL1 GUCY2C NRARP PASK MCF2L ZBTB1 CSRNP3 JDP2 DYRK4 KANK4 DENR SPOCK3 YBX3 ATP5MC1 CDYL TBL2 EPHB6 EPS8L3 SFRP5 H4C3 MACROH2A1 CTSC CCR6 NUP88 LGSN PDAP1 NECTIN3 ZNF415 WDR82 THADA ANGEL1 NDUFA8 THOC6 SLC25A15 MCM7 PMS1 ORC2 SHPK ERLIN1 CCDC148 ACOX1 UROS RRBP1 APOC1 LRRCC1 ITGAE DSEL ZNF862 ACTR3 ISOC1 H3C2 TMTC3 UGT8 HNRNPC KCTD12 NXPH3 RAB11A CHCHD4 H3C10 CA5B RAB3IP TDRD7 MED12L IL1RAP ENPEP NTF3 CST1 HADH FASN GALK2 ISOC2 SSUH2 TLE4 NEK11 AQP11 TUBB1 NDUFB10 H4C2 ASPH BST2 MTMR9 SLC38A12 RSU1 INTS6 SCAF4 KLHL7 CTNNB1 BDH2 WWOX SLIRP ELP4 CEP72 ONECUT2 SSU72 CADPS2 LIFR C4BPA DBNL ATPAF2 TMEM141 TPM3 NUCB2 CLSTN2 MLXIPL KICS2 XCL2 CMTM6 RPL19 ZNF202 SRPRB BLTP2 PGPEP1 RP1 ATP9A ABCD3 LIPT1 URB2 KMT2D ARL4A MRPL47 FSAF1 STAT3 STRADB FAM81A DYRK2 NEMP2 CABLES2 PIK3CB ZMIZ1 PIGL RPRD1A ST6GALNAC3 FGFR4 VILL DCP1A SRRT CNGA1 CCND1 STK35 STOX1 TOMM40 PKD1L1 CGNL1 CMTM7 XYLT2 PDPK1 H2BC11 JRKL SKA1 SLC11A2 NAT10 CFL2 TRDMT1 ATP5MF TULP3 ATP5MC3 PDE6A AGL KCND3 ZNF624 KCTD20 AUH CHST9 SRPK2 TAB2 SPG21 PHPT1
Column: media-1.xlsx-table_S1_-_upregulated_mRNAs-Symbol

Genes (55): CCN2 SVEP1 ADAM19 COL11A2 LOX FGA CTSO XCL2 AGT HABP2 LGALS2 BDNF SEMA6A PAPLN ANXA9 TIMP2 IHH INTS14 NID2 VCAN MMP1 PLXND1 COL2A1 LAMA1 HYAL1 SFRP5 PLOD3 MEP1A CST1 SEMA3A ANXA3 HSPG2 COL26A1 FGG INHBE CTSV SERPINC1 ADAM22 SPOCK3 FGB SDC1 ANXA7 CST3 CTHRC1 FREM2 NID1 VWCE SERPINA10 HYAL2 CTSC FGFBP3 NTF3 S100A4 THBS1 PCSK6
Column: media-1.xlsx-table_S5_-_MatrisomeDB_results-Gene_Symbol; media-1.xlsx-table_S5_-_MatrisomeDB_results-Gene_Symbol_1

Genes (8): LOXL2 LOX MMP9 MMP8 LOXL4 LOXL3 MMP1 LOXL1
Column: media-1.xlsx-table_S6_-_MMP-LOX_in_Caco2-Symbol

Paper: PMC11160653
